Paper: PMC6756493
Gene lists read by software from the paper's tables and supplementary files (Rummagene). Names were converted to human gene symbols, whatever the organism studied; row order is not kept.

Column: 1349-0486-55-120.nxml--Gene_symbol
Caption: a fold-change of ≥1.5. Significantly DEPs were identified by MS. In total, 76 proteins (**Table 1**)  Significantly DEPs in SYFs of broiler-type B strain TCC hens following acute heat stressTRRAPVTGTFEWVTG1GRP78PROSCCMF1C1HXORF59VTG2EVI5LOC101748731HSC70HSP70HSPA9ALBAPOBCKAP4ARHGAP39IQUBTUBBVIMKRTASMADESATP5A1WENO1VTGIHSP47ACTBZPCSPARCACTG1NDUFA10LOC101747418KIF27APOA1LOC101752326KCNMALTPM1HUCPDIA4MICAL3RILPLOC101750595GUCY1B2PHBABCA3PRDX6PGAM1UCHL1BG1SNAP23PUS7HSP25CTSBTIMM9ENC3KLC4VSTM2AWDR20ACO1PDE9AATP5BPIK3CAPDLIM1
Genes (48): ENO1, CTSB, ACSBG1, HSPA8, VIM, PDIA4, CKAP4, PIK3CA, SERPINH1, EVI5, APOA1, IQUB, PDE9A, PRDX6, PLPBP, KLC4, ZP3, ACTA1, ATP5F1B, HSPA1A, TPM1, WDR20, SPARC, ABCA3, TIMM9, NDUFA10, SNAP23, ACTB, ARHGAP39, VSTM2A, TRRAP, RILP, TUBB, PGAM1, DES, MICAL3, ELAVL3, PUS7, ACO1, UCHL1, PDLIM1, KIF27, ALB, ACTG1, HSPA5, APOB, HSPA9, PHB1
